Paper: PMC2923432
Source: Rummagene, which extracts columns of genes from supplementary tables. Genes are given as human symbols even where the study used another organism, and not in the table's order.

Column: v1.xml-Table_3-Gene; v1.xml-Table_4-Gene_name
Genes (17): IFNA5 IFNA13 IFNA16 IFNA4 PRKAA2 IFNA10 ATG7 ATG12 IFNA7 ULK2 PIK3C3 IFNG GABARAPL1 ATG4C IFNA14 ATG5 IFNA21
